Paper: PMC6075738 (part 3 of 18)
Gene lists read by software from the paper's tables and supplementary files (Rummagene). Names were converted to human gene symbols, whatever the organism studied; row order is not kept.

Column: NIHMS977848-supplement-6.xlsx-pure_seminomas_to_non-seminomas-Genes_with_higher_expression_in_pure_seminomas_compared_to_non-seminomas_that_have_0_seminoma_content_by_pathology; NIHMS977848-supplement-6.xlsx-pure_seminomas_to_non-seminomas-Unnamed_39; NIHMS977848-supplement-6.xlsx-pure_seminomas_to_non-seminomas-Genes_with_higher_expression_in_pure_seminomas_compared_to_non-seminomas_that_have_0_seminoma_content_by_pathology_2; NIHMS977848-supplement-6.xlsx-pure_seminomas_to_non-seminomas-Genes_with_higher_expression_in_pure_seminomas_compared_to_non-seminomas_that_have_0_seminoma_content_by_pathology_3
Caption: we defined a ranked series of miRNAs that distinguish seminoma, EC, and other NSGCTs (**Table S5**)
Genes (1563): AARD ABCA5 ABCB5 ABCC12 ABCC4 ABCD2 ABCD4 ABCG4 ABCG5 ABHD16A ABLIM3 ABRAXAS1 ACADS ACAP1 ACE ACOT12 ACP5 ACSM5 ACTR3B ACTRT1 ACVR1B ADAM21 ADAM23 ADAM32 ADAM8 ADAMTSL3 ADCY1 ADD2 ADGRE3 ADTRP AFAP1L1 AGGF1 AICDA AIM2 AK5 AKAP12 AKAP3 AKAP5 ALDH4A1 ALKBH2 ALOX15B ALPL ALX4 AMDHD1 AMPD1 AMY2B ANAPC4 ANAPC7 ANGEL1 ANGPTL4 ANKRD2 ANKRD22 ANKRD24 ANKRD34B ANKRD36 ANKRD36B ANKRD37 ANKRD55 ANO2 ANO3 ANXA2R AOAH AOC2 AP3B2 AP3M2 APBB1IP APH1B APOL3 APOL6 AQP6 ARFGEF1 ARHGAP15 ARHGAP25 ARHGAP28 ARHGAP9 ARID5B ARL11 ARL13A ARMH1 ARSF ARVCF ASAP3 ASB7 ASIC3 ASPA ASPHD2 ATG2A ATOSA ATOSB ATP11C ATP2A3 ATP4A ATP6V0A4 ATP6V1B1 ATP7B ATP8A1 ATP8A2 ATP8B3 B3GAT2 B3GNT4 B4GALNT1 BAG3 BAHD1 BAIAP3 BANK1 BATF BCL2A1 BEND3 BEND4 BEND6 BICDL1 BIN2 BIRC3 BLK BLOC1S3 BLZF1 BMF BMI1 BNC1 BNC2 BPIFA2 BSND BSPRY BST1 BTAF1 BTBD18 BTBD8 BTK BTNL9 BTRC C10orf67 C11orf21 C11orf65 C12orf60 C15orf61 C16orf54 C19orf18 C1QA C1QB C1QC C1QL4 C1orf115 C2 C4orf51 C5orf58 C6orf163 C6orf52 CA13 CABYR CACNA1B CACNA2D2 CACNA2D3 CACNB3 CACUL1 CALHM6 CALN1 CAMP CAPN13 CAPN3 CARMIL3 CASS4 CATSPERE CATSPERG CATSPERT CBL CBLB CC2D2B CCDC117 CCDC126 CCDC144A CCDC171 CCDC181 CCDC38 CCDC63 CCDC88B CCL19 CCL3 CCL3L3 CCL5 CCPG1 CCR2 CCR5 CCRL2 CD160 CD19 CD2 CD200R1 CD22 CD226 CD244 CD247 CD27 CD274 CD28 CD300LF CD33 CD37 CD38 CD3D CD3E CD3G CD4 CD40 CD40LG CD47 CD48 CD5 CD52 CD53 CD5L CD6 CD69 CD7 CD72 CD74 CD79A CD79B CD80 CD83 CD84 CD8A CD8B CD96 CDC42SE2 CDCA7 CDK2AP1 CDO1 CDX1 CDYL2 CEACAM6 CEBPA CEBPE CELA1 CEP19 CEP85 CEP85L CETP CFAP20DC CFAP251 CFAP47 CFAP58 CFAP96 CFP CHAT CHD7 CHI3L1 CHI3L2 CHIT1 CHN1 CHN2 CHODL CHRNA10 CHRNA3 CHRNA4 CHRNA5 CHRNA7 CHRNB4 CIITA CLEC10A CLEC12A CLEC2A CLEC2L CLEC4D CLEC4E CLEC6A CLEC9A CMTR1 CNBD2 CNDP1 CNGA1 CNNM3 COL17A1 COL20A1 COL22A1 COL23A1 COL6A6 COMMD3 CORO1A COX6B2 COX8C CPAP CPEB1 CPEB3 CPNE9 CPSF4L CR1 CR2 CREBRF CRHR1 CRTAM CSF2 CSF2RB CSMD1 CSRNP2 CST7 CTAG2 CTLA4 CTSS CTXN1 CUX2 CXCL9 CXCR3 CXCR5 CXCR6 CYBB CYP27B1 CYP2C8 CYP2F1 CYP2R1 CYP46A1 CYP4F22 CYP7A1 CYTH1 CYTIP DAPP1 DAZL DCAF4L1 DCAF4L2 DCAF5 DCANP1 DCST2 DDHD1 DDIT4L DDX4 DDX43 DDX53 DDX60 DEDD2 DEFB124 DEFB126 DENND1C DENND2D DENND4A DEPDC7 DGAT2 DGAT2L6 DGKD DHTKD1 DISP2 DKKL1 DLK2 DMC1 DMD DMP1 DMRT1 DNAAF4 DNAH10 DNAH8 DNAJC22 DNAJC28 DNAJC5B DNASE1L3 DNASE2B DNHD1 DNMBP DOC2A DOCK11 DOCK2 DOCK8 DOK3 DOP1B DPEP2 DPYS DPYSL5 DQX1 DRICH1 DSG4 DUSP18 DUSP19 DUSP2 DUSP22 DZIP3 EAF2 EBI3 EFEMP1 EFNA3 EID2B EID3 EIF3C ELAVL2 ELL ELMO1 ELOVL3 ELOVL6 EML5 EML6 EMX1 ENTPD8 EPB41L4A EPHA10 EPOP ERCC6 ERCC6L ESX1 ETV5 ETV7 EVI2A EVI2B EXD2 EXOSC5 EYS FAAH FABP6 FAM117B FAM124B FAM153A FAM162B FAM177A1 FAM186A FAM221A FAM222B FAM47C FAM53A FAM53B FAM78A FAM9A FAM9B FASLG FBLN5 FBXL20 FBXO10 FBXO15 FBXO43 FBXO45 FBXO46 FBXO6 FCER1G FCER2 FCHO1 FCMR FCN1 FCRL1 FCRL2 FCRL3 FCRL4 FCRL5 FCRL6 FCRLA FERMT3 FGD1 FGD2 FGD3 FGD5 FGR FIGLA FILIP1 FKBP6 FLT3LG FLVCR2 FMN1 FMN2 FMNL1 FMO2 FMO3 FNBP1L FNDC5 FNDC7 FOXE3 FOXR2 FRMD3 FRMD5 FRMD6 FRMPD1 FSD1 FTHL17 FUCA1 FUT4 FUT7 FYB1 G2E3 G6PC1 GAB2 GAB3 GABRA3 GABRE GABRQ GALNT16 GALNT8 GALR3 GARIN1A GARIN1B GAS2L1 GATAD2A GBA3 GBP2 GBP5 GCA GCAT GCM2 GCNA GCOM1 GCSAM GDPD4 GFI1 GGTA1 GHRL GIMAP2 GIMAP4 GIMAP5 GIMAP7 GIP GJA3 GKAP1 GLIPR2 GLIS3 GLYATL2 GM2A GMFG GMPR GNA14 GNAT2 GNGT2 GOLGA8A GOLGA8B GP1BA GPAT2 GPAT4 GPHA2 GPNMB GPR12 GPR132 GPR141 GPR171 GPR174 GPR176 GPR18 GPR31 GPR39 GPR4 GPR45 GPR6 GPR68 GPR82 GPRC5C GRAMD1C GRAP2 GRIN3A GRM2 GTSF1 GXYLT2 GYS2 GZMA GZMH GZMK GZMM H1-2 H1-6 H2AC14 H2AC15 H2AC16 H2AC17 H2AC25 H2AC4 H2AC6 H2AC7 H2AC8 H2BC11 H2BC12 H2BC13 H2BC14 H2BC17 H2BC18 H2BC3 H2BC5 H3C1 H3C10 H3C3 H3C4 H3C6 H3C8 H4C2 H4C3 H4C4 H4C5 H4C8 HABP4 HCAR2 HCAR3 HCK HCN4 HCST HDAC9 HDC HDGFL1 HEATR5B HECA HERC5 HFM1 HIC2 HIVEP1 HLA-DMA HLA-DMB HLA-DOA HLA-DOB HLA-DPA1 HLA-DPB1 HLA-DQA1 HLA-DQA2 HLA-DQB1 HLA-DQB2 HLA-DRA HLA-DRB1 HOMER2 HOXD1 HPD HPS4 HRK HS3ST4 HSPBAP1 HTR1B HTR6 HTR7 HTRA4 HVCN1 HYKK ID4 IDO1 IER5 IFI16 IFIH1 IFIT5 IFNG IFT172 IGFLR1 IGSF22 IGSF5 IGSF6 IKZF1 IKZF3 IL10RA IL12B IL12RB1 IL16 IL18 IL18BP IL18RAP IL19 IL21R IL22RA1 IL23R IL26 IL2RA IL2RB IL2RG IL31RA IL4I1 IL4R IL6R IL7R INPP5E INSYN2B INTS8 IPCEF1 IQCF1 IQCF5 IQCH IQUB IRF4 IRF9 IRGQ IRX1 IRX4 IRX6 ISG20 ITGA2B ITGA6 ITGAD ITGAL ITGAX ITGB2 ITGB7 ITK ITM2C ITPRIP JAK3 JAKMIP1 JAML JOSD1 JSRP1 JUP KANK1 KANK3 KASH5 KATNAL1 KBTBD13 KBTBD4 KCNA2 KCNA3 KCNB2 KCNC1 KCNH3 KCNJ10 KCNJ12 KCNK10 KCNK13 KCNN3 KCNS1 KCNV2 KCTD19 KCTD7 KHDC3L KIAA0319 KIAA0513 KIAA1958 KIF25 KIF26A KIR2DL1 KIR2DL3 KIR3DL2 KIT KLF11 KLF14 KLF4 KLF7 KLHL10 KLHL15 KLHL18 KLHL24 KLHL35 KLHL6 KLK13 KLK14 KLK5 KLRB1 KLRC4 KLRG1 KLRK1 KMO KNL1 KNTC1 KRT25 KRT36 KRT73 KSR2 L3MBTL2 LACTB LAG3 LANCL2 LAPTM5 LAT LAX1 LBP LCA5L LCMT2 LCOR LCP2 LDHAL6A LENG1 LHB LILRB1 LILRB3 LILRB4 LIME1 LIN7B LIPE LIPT1 LMO2 LOC728743 LPAR2 LPIN1 LPIN2 LPO LPXN LRAT LRP2BP LRRC36 LRRC37B LRRC4 LRRC4B LST1 LTA LTB LTK LUZP4 LY75 LY9 LYG2 LYSMD4 LYST LYZ LZTS1 M1AP MAEL MAG MAGEA11 MAGEA4 MAGEB1 MAGEB16 MAGEB18 MAGEB2 MAGEB3 MAGEB6 MAGEC1 MAGEC2 MAGEC3 MAJIN MAP1A MAP3K19 MAP3K5 MAP3K8 MAP7D2 MAPDA MAS1 MAST3 MBP MCMDC2 MCOLN2 MDGA2 MED12L MEI1 MEIOB MESP2 METTL4 MFAP3L MGAM MGAT3 MGAT4A MGAT5 MGAT5B MIA MICAL1 MINDY2 MKRN1 MLNR MMP12 MMP25 MNMIP1 MNX1 MOB1B MORC1 MPEG1 MPO MRGPRX3 MS4A1 MS4A12 MSC MSH4 MSL2 MT4 MTFMT MTFR1 MTMR10 MTMR3 MTMR7 MTURN MTUS2 MUC21 MUCL3 MUSK MVB12B MVK MYBL1 MYCL MYH15 MYH4 MYO16 MYO18B MYO1F MYO5A MYOM2 MZB1 NAA11 NABP1 NACAD NALCN NALF2 NANOS1 NANOS2 NANOS3 NBAS NBPF11 NBPF3 NBPF9 NCKAP1L NCOA2 NCR3 NEB NEIL2 NEK5 NELL1 NENF NETO2 NEURL1 NEUROG1 NFAM1 NFE2 NGEF NIBAN3 NISCH NKAIN2 NKG7 NKPD1 NKX2-2 NKX6-3 NLRC3 NLRC5 NLRP14 NLRP4 NLRP8 NLRP9 NME8 NMUR1 NOTO NPAP1 NPBWR1 NPFF NPL NR1H3 NR2C2AP NR4A3 NR6A1 NRCAM NRG2 NRG3 NRIP3 NRXN2 NT5C2 NTRK3 NUDT10 NUDT11 NUTM1 NUTM2F OAZ3 OPHN1 OPRK1 OR1J2 OR2B6 OR2C3 OR2L2 OR3A3 OR4F29 OR51B5 OR52N4 OR6C2 OR7C1 OR7D4 OR7E24 OSBPL3 OTOA OTOF OTUD4 OTUD6A OTUD7A OVGP1 P2RX5 P2RX7 P2RY10 P2RY11 P2RY12 P2RY13 P2RY14 P2RY4 P2RY8 PABIR3 PABPC5 PACC1 PADI2 PADI3 PAGE2 PAGE2B PAGE5 PAIP2B PALM3 PARP12 PARP15 PARP16 PARVG PASD1 PASK PATL2 PAX4 PAX5 PCLO PCMTD1 PCP4L1 PCSK1N PCYOX1 PCYOX1L PDCD1 PDCD1LG2 PDCD5 PDE2A PDE3B PDIA2 PDP1 PDPN PDXP PFKFB1 PGBD2 PGLYRP4 PHLDA3 PHOX2A PHTF2 PIAS3 PIK3CD PIK3CG PIK3IP1 PIK3R3 PIM2 PIP4K2A PIP5K1B PIWIL1 PIWIL2 PIWIL4 PKD1L1 PKD1L2 PKD2L1 PLA2G2D PLA2G4F PLA2G7 PLAC8 PLBD1 PLCD4 PLCE1 PLEK PLEKHA1 PLEKHA2 PLEKHA7 PLEKHG4 PLEKHH1 PM20D1 PNKD PNLDC1 PNMA5 PNPLA7 PODXL2 PON3 POPDC3 POTED POU2AF1 POU2F2 POU6F1 PPARD PPARG PPFIA3 PPM1J PPM1N PPP1R13B PPP1R14C PPP1R3B PPP2R5B PPP3CC PPP4R3C PPP4R4 PPTC7 PRAME PRCD PRDM1 PRDM13 PRDM7 PREX1 PRIMA1 PRKCB PRKCG PRODH PROKR2 PROSER2 PRR15 PRR22 PRR23A PRSS41 PRSS50 PRSS53 PSKH2 PSORS1C2 PSTPIP1 PTCRA PTGDS PTGER4 PTH2 PTPN22 PTPN3 PTPN7 PTPRC PTPRCAP PVRIG PXDNL PYCARD PYHIN1 PYY QRFP R3HDM1 RAB15 RAB29 RAB36 RAB4B RAB6B RAB6C RAB6D RAC2 RACGAP1 RAD21L1 RAD51AP2 RALGAPA1 RAPGEF2 RAPH1 RASAL3 RASD1 RASGEF1A RASGRF1 RASGRP2 RASGRP4 RASL10A RASL10B RASSF2 RASSF4 RASSF5 RBM11 RBM24 RBM46 RBMXL2 RBMY1A1 RD3 RDH16 REC114 REDIC1 REM1 RET RFESD RFPL1 RGL4 RGS10 RGS18 RGS20 RGS7 RHCE RHD RHEBL1 RHEX RHOH RNASE10 RNF17 RNF214 RNF216 RNF6 RNPEP RP1 RP1L1 RPA4 RPGRIP1 RPL10L RPL28 RPP30 RPRM RPRML RPS4Y2 RPS6KA5 RRP9 RSPH10B2 RTBDN RTL4 RTN2 RTN4RL1 RTN4RL2 RUBCN RUNDC3B RUNX3 RUSC1 RYR2 S100Z S1PR4 SACS SAMD11 SAMHD1 SAMTOR SASH3 SAXO2 SAXO5 SCAMP5 SCAPER SCIMP SCML4 SCN8A SCPEP1 SECISBP2L SELL SELPLG SEMA4A SENP8 SERPINB12 SESTD1 SFI1 SFMBT1 SFR1 SH2B2 SH2D1A SH2D1B SH2D4B SH2D6 SH3BGR SH3BP1 SHD SHE SHROOM2 SIAH3 SIGLEC10 SIGLEC15 SIGLEC8 SIGLECL1 SIRAL2 SIRPB1 SIRPG SIT1 SKAP1 SKAP2 SLA SLA2 SLAMF1 SLAMF6 SLAMF7 SLAMF8 SLC12A5 SLC12A6 SLC15A3 SLC17A7 SLC18A2 SLC24A4 SLC25A12 SLC25A31 SLC25A35 SLC25A52 SLC26A3 SLC28A3 SLC31A2 SLC35A1 SLC35G3 SLC35G5 SLC43A1 SLC45A3 SLC4A11 SLC4A8 SLC4A9 SLC5A7 SLC60A1 SLC66A3 SLC6A11 SLC6A17 SLC6A5 SLC7A4 SLC9A5 SLC9B1 SLCO1A2 SLF2 SLFN12L SLFN14 SLITRK2 SMARCA2 SMC1B SMCHD1 SNCA SNORC SNX10 SNX16 SNX20 SNX31 SOCS4 SOD2 SOWAHD SOX15 SOX17 SP140 SPANXC SPATA1 SPATA22 SPATA31D1 SPATA31E1 SPATS2 SPDYC SPEN SPESP1 SPI1 SPIC SPINK2 SPMIP4 SPMIP9 SPN SPTBN4 SPTSSA SPX SPZ1 SRD5A3 SRGAP1 SSUH2 SSX2 ST6GALNAC1 ST7L ST8SIA5 STAC3 STAP1 STARD8 STAT4 STK31 STK39 STON2 STOX1 STRADB STRIP2 STX11 STXBP5L STXBP6 SUGCT SUSD3 SUSD6 SV2B SYCE1 SYCP2 SYCP2L SYNGR3 SYT14 SYT16 SYT2 SYTL4 SZT2 TAC3 TAF5 TAGAP TAGLN3 TARP TAS2R4 TAS2R5 TAT TBC1D10C TBC1D14 TBL1X TBPL2 TBX1 TBX21 TBXT TCAP TCERG1L TCF15 TCHP TCL1A TCL1B TDRD10 TDRD12 TDRD5 TDRD7 TDRKH TEDDM1 TENM1 TENT5B TENT5C TENT5D TERB1 TERB2 TESPA1 TEX13A TEX14 TEX2 TFCP2L1 TFDP3 TFEC TGIF2LX TGIF2LY THAP8 THEMIS THNSL1 TIAM1 TIFAB TIGIT TIPE2 TKTL1 TLR10 TLR6 TLR8 TLR9 TLX3 TMC8 TMCC2 TMEM123 TMEM144 TMEM145 TMEM14A TMEM156 TMEM169 TMEM266 TMEM51 TMEM60 TMOD1 TMOD4 TNF TNFAIP2 TNFRSF13B TNFRSF14 TNFRSF17 TNFRSF25 TNFRSF6B TNFSF13B TNFSF14 TNK2 TNNI3K TOX2 TP53INP1 TPH1 TPTE TPTE2 TRAF3IP3 TRAK2 TRAM2 TRANK1 TRAPPC3L TRAT1 TRIM17 TRIM36 TRIM58 TRIM6 TRPC5 TRPM6 TSBP1 TSEN34 TSGA10 TSKS TSPY1 TSPY2 TSPYL6 TTBK2 TTC24 TUBA3D TUBB8 TUBGCP2 TUBGCP5 TUFT1 TULP4 TXK TXNDC15 UBASH3A UBD UBE2U UBE3B UBR1 UBXN8 UCP2 UHRF2 ULK1 UMODL1 UNC45B UNC79 URB1 USP12 USP17L2 USP6 UTS2B VAV1 VCY VMA21 VN1R5 VNN1 VNN2 VPREB3 VPS13A VSTM2B VSX2 VWA5B2 WAS WDFY4 WDR47 WDR62 WDR87 WNK4 WNT2B XAGE1B XCL2 XCR1 XKR9 XPNPEP3 YPEL2 YPEL4 ZAN ZAP70 ZBP1 ZBTB18 ZBTB21 ZBTB39 ZBTB43 ZBTB8B ZC3H12D ZC3H6 ZCWPW1 ZCWPW2 ZFAND6 ZFP14 ZFP2 ZFP28 ZFP30 ZFP69B ZFTA ZHX1 ZMAT1 ZMIZ1 ZNF10 ZNF134 ZNF14 ZNF177 ZNF2 ZNF211 ZNF214 ZNF217 ZNF225 ZNF227 ZNF233 ZNF235 ZNF266 ZNF28 ZNF285 ZNF304 ZNF331 ZNF341 ZNF345 ZNF347 ZNF385A ZNF404 ZNF417 ZNF428 ZNF432 ZNF451 ZNF470 ZNF471 ZNF479 ZNF485 ZNF490 ZNF518B ZNF526 ZNF528 ZNF529 ZNF530 ZNF540 ZNF546 ZNF547 ZNF548 ZNF549 ZNF550 ZNF551 ZNF557 ZNF560 ZNF565 ZNF566 ZNF569 ZNF570 ZNF571 ZNF575 ZNF577 ZNF582 ZNF597 ZNF607 ZNF610 ZNF638 ZNF654 ZNF658 ZNF665 ZNF705A ZNF709 ZNF71 ZNF749 ZNF766 ZNF80 ZNF83 ZNF831 ZNF875 ZNF99 ZNRF2 ZRANB3 ZSCAN5B

Column: NIHMS977848-supplement-6.xlsx-pure_seminomas_to_non-seminomas-Genes_with_higher_expression_in_pure_seminomas_compared_to_non-seminomas_that_have_0_seminoma_content_by_pathology_1
Caption: we defined a ranked series of miRNAs that distinguish seminoma, EC, and other NSGCTs (**Table S5**)
Genes (1564): AARD ABCA5 ABCB5 ABCC12 ABCC4 ABCD2 ABCD4 ABCG4 ABCG5 ABHD16A ABLIM3 ABRAXAS1 ACADS ACAP1 ACE ACOT12 ACP5 ACSM5 ACTR3B ACTRT1 ACVR1B ADAM21 ADAM23 ADAM32 ADAM8 ADAMTSL3 ADCY1 ADD2 ADGRE3 ADTRP AFAP1L1 AGGF1 AICDA AIM2 AK5 AKAP12 AKAP3 AKAP5 ALDH4A1 ALKBH2 ALOX15B ALPL ALX4 AMDHD1 AMPD1 AMY2B ANAPC4 ANAPC7 ANGEL1 ANGPTL4 ANKRD2 ANKRD22 ANKRD24 ANKRD34B ANKRD36 ANKRD36B ANKRD37 ANKRD55 ANO2 ANO3 ANXA2R AOAH AOC2 AP3B2 AP3M2 APBB1IP APH1B APOL3 APOL6 AQP6 ARFGEF1 ARHGAP15 ARHGAP25 ARHGAP28 ARHGAP9 ARID5B ARL11 ARL13A ARMH1 ARSF ARVCF ASAP3 ASB7 ASIC3 ASPA ASPHD2 ATG2A ATOSA ATOSB ATP11C ATP2A3 ATP4A ATP6V0A4 ATP6V1B1 ATP7B ATP8A1 ATP8A2 ATP8B3 B3GAT2 B3GNT4 B4GALNT1 BAG3 BAHD1 BAIAP3 BANK1 BATF BCL2A1 BEND3 BEND4 BEND6 BICDL1 BIN2 BIRC3 BLK BLOC1S3 BLZF1 BMF BMI1 BNC1 BNC2 BPIFA2 BSND BSPRY BST1 BTAF1 BTBD18 BTBD8 BTK BTNL9 BTRC C10orf67 C11orf21 C11orf65 C12orf60 C15orf61 C16orf54 C19orf18 C1QA C1QB C1QC C1QL4 C1orf115 C2 C4orf51 C5orf58 C6 C6orf163 C6orf52 CA13 CABYR CACNA1B CACNA2D2 CACNA2D3 CACNB3 CACUL1 CALHM6 CALN1 CAMP CAPN13 CAPN3 CARMIL3 CASS4 CATSPERE CATSPERG CATSPERT CBL CBLB CC2D2B CCDC117 CCDC126 CCDC144A CCDC171 CCDC181 CCDC38 CCDC63 CCDC88B CCL19 CCL3 CCL3L3 CCL5 CCPG1 CCR2 CCR5 CCRL2 CD160 CD19 CD2 CD200R1 CD22 CD226 CD244 CD247 CD27 CD274 CD28 CD300LF CD33 CD37 CD38 CD3D CD3E CD3G CD4 CD40 CD40LG CD47 CD48 CD5 CD52 CD53 CD5L CD6 CD69 CD7 CD72 CD74 CD79A CD79B CD80 CD83 CD84 CD8A CD8B CD96 CDC42SE2 CDCA7 CDK2AP1 CDO1 CDX1 CDYL2 CEACAM6 CEBPA CEBPE CELA1 CEP19 CEP85 CEP85L CETP CFAP20DC CFAP251 CFAP47 CFAP58 CFAP96 CFP CHAT CHD7 CHI3L1 CHI3L2 CHIT1 CHN1 CHN2 CHODL CHRNA10 CHRNA3 CHRNA4 CHRNA5 CHRNA7 CHRNB4 CIITA CLEC10A CLEC12A CLEC2A CLEC2L CLEC4D CLEC4E CLEC6A CLEC9A CMTR1 CNBD2 CNDP1 CNGA1 CNNM3 COL17A1 COL20A1 COL22A1 COL23A1 COL6A6 COMMD3 CORO1A COX6B2 COX8C CPAP CPEB1 CPEB3 CPNE9 CPSF4L CR1 CR2 CREBRF CRHR1 CRTAM CSF2 CSF2RB CSMD1 CSRNP2 CST7 CTAG2 CTLA4 CTSS CTXN1 CUX2 CXCL9 CXCR3 CXCR5 CXCR6 CYBB CYP27B1 CYP2C8 CYP2F1 CYP2R1 CYP46A1 CYP4F22 CYP7A1 CYTH1 CYTIP DAPP1 DAZL DCAF4L1 DCAF4L2 DCAF5 DCANP1 DCST2 DDHD1 DDIT4L DDX4 DDX43 DDX53 DDX60 DEDD2 DEFB124 DEFB126 DENND1C DENND2D DENND4A DEPDC7 DGAT2 DGAT2L6 DGKD DHTKD1 DISP2 DKKL1 DLK2 DMC1 DMD DMP1 DMRT1 DNAAF4 DNAH10 DNAH8 DNAJC22 DNAJC28 DNAJC5B DNASE1L3 DNASE2B DNHD1 DNMBP DOC2A DOCK11 DOCK2 DOCK8 DOK3 DOP1B DPEP2 DPYS DPYSL5 DQX1 DRICH1 DSG4 DUSP18 DUSP19 DUSP2 DUSP22 DZIP3 EAF2 EBI3 EFEMP1 EFNA3 EID2B EID3 EIF3C ELAVL2 ELL ELMO1 ELOVL3 ELOVL6 EML5 EML6 EMX1 ENTPD8 EPB41L4A EPHA10 EPOP ERCC6 ERCC6L ESX1 ETV5 ETV7 EVI2A EVI2B EXD2 EXOSC5 EYS FAAH FABP6 FAM117B FAM124B FAM153A FAM162B FAM177A1 FAM186A FAM221A FAM222B FAM47C FAM53A FAM53B FAM78A FAM9A FAM9B FASLG FBLN5 FBXL20 FBXO10 FBXO15 FBXO43 FBXO45 FBXO46 FBXO6 FCER1G FCER2 FCHO1 FCMR FCN1 FCRL1 FCRL2 FCRL3 FCRL4 FCRL5 FCRL6 FCRLA FERMT3 FGD1 FGD2 FGD3 FGD5 FGR FIGLA FILIP1 FKBP6 FLT3LG FLVCR2 FMN1 FMN2 FMNL1 FMO2 FMO3 FNBP1L FNDC5 FNDC7 FOXE3 FOXR2 FRMD3 FRMD5 FRMD6 FRMPD1 FSD1 FTHL17 FUCA1 FUT4 FUT7 FYB1 G2E3 G6PC1 GAB2 GAB3 GABRA3 GABRE GABRQ GALNT16 GALNT8 GALR3 GARIN1A GARIN1B GAS2L1 GATAD2A GBA3 GBP2 GBP5 GCA GCAT GCM2 GCNA GCOM1 GCSAM GDPD4 GFI1 GGTA1 GHRL GIMAP2 GIMAP4 GIMAP5 GIMAP7 GIP GJA3 GKAP1 GLIPR2 GLIS3 GLYATL2 GM2A GMFG GMPR GNA14 GNAT2 GNGT2 GOLGA8A GOLGA8B GP1BA GPAT2 GPAT4 GPHA2 GPNMB GPR12 GPR132 GPR141 GPR171 GPR174 GPR176 GPR18 GPR31 GPR39 GPR4 GPR45 GPR6 GPR68 GPR82 GPRC5C GRAMD1C GRAP2 GRIN3A GRM2 GTSF1 GXYLT2 GYS2 GZMA GZMH GZMK GZMM H1-2 H1-6 H2AC14 H2AC15 H2AC16 H2AC17 H2AC25 H2AC4 H2AC6 H2AC7 H2AC8 H2BC11 H2BC12 H2BC13 H2BC14 H2BC17 H2BC18 H2BC3 H2BC5 H3C1 H3C10 H3C3 H3C4 H3C6 H3C8 H4C2 H4C3 H4C4 H4C5 H4C8 HABP4 HCAR2 HCAR3 HCK HCN4 HCST HDAC9 HDC HDGFL1 HEATR5B HECA HERC5 HFM1 HIC2 HIVEP1 HLA-DMA HLA-DMB HLA-DOA HLA-DOB HLA-DPA1 HLA-DPB1 HLA-DQA1 HLA-DQA2 HLA-DQB1 HLA-DQB2 HLA-DRA HLA-DRB1 HOMER2 HOXD1 HPD HPS4 HRK HS3ST4 HSPBAP1 HTR1B HTR6 HTR7 HTRA4 HVCN1 HYKK ID4 IDO1 IER5 IFI16 IFIH1 IFIT5 IFNG IFT172 IGFLR1 IGSF22 IGSF5 IGSF6 IKZF1 IKZF3 IL10RA IL12B IL12RB1 IL16 IL18 IL18BP IL18RAP IL19 IL21R IL22RA1 IL23R IL26 IL2RA IL2RB IL2RG IL31RA IL4I1 IL4R IL6R IL7R INPP5E INSYN2B INTS8 IPCEF1 IQCF1 IQCF5 IQCH IQUB IRF4 IRF9 IRGQ IRX1 IRX4 IRX6 ISG20 ITGA2B ITGA6 ITGAD ITGAL ITGAX ITGB2 ITGB7 ITK ITM2C ITPRIP JAK3 JAKMIP1 JAML JOSD1 JSRP1 JUP KANK1 KANK3 KASH5 KATNAL1 KBTBD13 KBTBD4 KCNA2 KCNA3 KCNB2 KCNC1 KCNH3 KCNJ10 KCNJ12 KCNK10 KCNK13 KCNN3 KCNS1 KCNV2 KCTD19 KCTD7 KHDC3L KIAA0319 KIAA0513 KIAA1958 KIF25 KIF26A KIR2DL1 KIR2DL3 KIR3DL2 KIT KLF11 KLF14 KLF4 KLF7 KLHL10 KLHL15 KLHL18 KLHL24 KLHL35 KLHL6 KLK13 KLK14 KLK5 KLRB1 KLRC4 KLRG1 KLRK1 KMO KNL1 KNTC1 KRT25 KRT36 KRT73 KSR2 L3MBTL2 LACTB LAG3 LANCL2 LAPTM5 LAT LAX1 LBP LCA5L LCMT2 LCOR LCP2 LDHAL6A LENG1 LHB LILRB1 LILRB3 LILRB4 LIME1 LIN7B LIPE LIPT1 LMO2 LOC728743 LPAR2 LPIN1 LPIN2 LPO LPXN LRAT LRP2BP LRRC36 LRRC37B LRRC4 LRRC4B LST1 LTA LTB LTK LUZP4 LY75 LY9 LYG2 LYSMD4 LYST LYZ LZTS1 M1AP MAEL MAG MAGEA11 MAGEA4 MAGEB1 MAGEB16 MAGEB18 MAGEB2 MAGEB3 MAGEB6 MAGEC1 MAGEC2 MAGEC3 MAJIN MAP1A MAP3K19 MAP3K5 MAP3K8 MAP7D2 MAPDA MAS1 MAST3 MBP MCMDC2 MCOLN2 MDGA2 MED12L MEI1 MEIOB MESP2 METTL4 MFAP3L MGAM MGAT3 MGAT4A MGAT5 MGAT5B MIA MICAL1 MINDY2 MKRN1 MLNR MMP12 MMP25 MNMIP1 MNX1 MOB1B MORC1 MPEG1 MPO MRGPRX3 MS4A1 MS4A12 MSC MSH4 MSL2 MT4 MTFMT MTFR1 MTMR10 MTMR3 MTMR7 MTURN MTUS2 MUC21 MUCL3 MUSK MVB12B MVK MYBL1 MYCL MYH15 MYH4 MYO16 MYO18B MYO1F MYO5A MYOM2 MZB1 NAA11 NABP1 NACAD NALCN NALF2 NANOS1 NANOS2 NANOS3 NBAS NBPF11 NBPF3 NBPF9 NCKAP1L NCOA2 NCR3 NEB NEIL2 NEK5 NELL1 NENF NETO2 NEURL1 NEUROG1 NFAM1 NFE2 NGEF NIBAN3 NISCH NKAIN2 NKG7 NKPD1 NKX2-2 NKX6-3 NLRC3 NLRC5 NLRP14 NLRP4 NLRP8 NLRP9 NME8 NMUR1 NOTO NPAP1 NPBWR1 NPFF NPL NR1H3 NR2C2AP NR4A3 NR6A1 NRCAM NRG2 NRG3 NRIP3 NRXN2 NT5C2 NTRK3 NUDT10 NUDT11 NUTM1 NUTM2F OAZ3 OPHN1 OPRK1 OR1J2 OR2B6 OR2C3 OR2L2 OR3A3 OR4F29 OR51B5 OR52N4 OR6C2 OR7C1 OR7D4 OR7E24 OSBPL3 OTOA OTOF OTUD4 OTUD6A OTUD7A OVGP1 P2RX5 P2RX7 P2RY10 P2RY11 P2RY12 P2RY13 P2RY14 P2RY4 P2RY8 PABIR3 PABPC5 PACC1 PADI2 PADI3 PAGE2 PAGE2B PAGE5 PAIP2B PALM3 PARP12 PARP15 PARP16 PARVG PASD1 PASK PATL2 PAX4 PAX5 PCLO PCMTD1 PCP4L1 PCSK1N PCYOX1 PCYOX1L PDCD1 PDCD1LG2 PDCD5 PDE2A PDE3B PDIA2 PDP1 PDPN PDXP PFKFB1 PGBD2 PGLYRP4 PHLDA3 PHOX2A PHTF2 PIAS3 PIK3CD PIK3CG PIK3IP1 PIK3R3 PIM2 PIP4K2A PIP5K1B PIWIL1 PIWIL2 PIWIL4 PKD1L1 PKD1L2 PKD2L1 PLA2G2D PLA2G4F PLA2G7 PLAC8 PLBD1 PLCD4 PLCE1 PLEK PLEKHA1 PLEKHA2 PLEKHA7 PLEKHG4 PLEKHH1 PM20D1 PNKD PNLDC1 PNMA5 PNPLA7 PODXL2 PON3 POPDC3 POTED POU2AF1 POU2F2 POU6F1 PPARD PPARG PPFIA3 PPM1J PPM1N PPP1R13B PPP1R14C PPP1R3B PPP2R5B PPP3CC PPP4R3C PPP4R4 PPTC7 PRAME PRCD PRDM1 PRDM13 PRDM7 PREX1 PRIMA1 PRKCB PRKCG PRODH PROKR2 PROSER2 PRR15 PRR22 PRR23A PRSS41 PRSS50 PRSS53 PSKH2 PSORS1C2 PSTPIP1 PTCRA PTGDS PTGER4 PTH2 PTPN22 PTPN3 PTPN7 PTPRC PTPRCAP PVRIG PXDNL PYCARD PYHIN1 PYY QRFP R3HDM1 RAB15 RAB29 RAB36 RAB4B RAB6B RAB6C RAB6D RAC2 RACGAP1 RAD21L1 RAD51AP2 RALGAPA1 RAPGEF2 RAPH1 RASAL3 RASD1 RASGEF1A RASGRF1 RASGRP2 RASGRP4 RASL10A RASL10B RASSF2 RASSF4 RASSF5 RBM11 RBM24 RBM46 RBMXL2 RBMY1A1 RD3 RDH16 REC114 REDIC1 REM1 RET RFESD RFPL1 RGL4 RGS10 RGS18 RGS20 RGS7 RHCE RHD RHEBL1 RHEX RHOH RNASE10 RNF17 RNF214 RNF216 RNF6 RNPEP RP1 RP1L1 RPA4 RPGRIP1 RPL10L RPL28 RPP30 RPRM RPRML RPS4Y2 RPS6KA5 RRP9 RSPH10B2 RTBDN RTL4 RTN2 RTN4RL1 RTN4RL2 RUBCN RUNDC3B RUNX3 RUSC1 RYR2 S100Z S1PR4 SACS SAMD11 SAMHD1 SAMTOR SASH3 SAXO2 SAXO5 SCAMP5 SCAPER SCIMP SCML4 SCN8A SCPEP1 SECISBP2L SELL SELPLG SEMA4A SENP8 SERPINB12 SESTD1 SFI1 SFMBT1 SFR1 SH2B2 SH2D1A SH2D1B SH2D4B SH2D6 SH3BGR SH3BP1 SHD SHE SHROOM2 SIAH3 SIGLEC10 SIGLEC15 SIGLEC8 SIGLECL1 SIRAL2 SIRPB1 SIRPG SIT1 SKAP1 SKAP2 SLA SLA2 SLAMF1 SLAMF6 SLAMF7 SLAMF8 SLC12A5 SLC12A6 SLC15A3 SLC17A7 SLC18A2 SLC24A4 SLC25A12 SLC25A31 SLC25A35 SLC25A52 SLC26A3 SLC28A3 SLC31A2 SLC35A1 SLC35G3 SLC35G5 SLC43A1 SLC45A3 SLC4A11 SLC4A8 SLC4A9 SLC5A7 SLC60A1 SLC66A3 SLC6A11 SLC6A17 SLC6A5 SLC7A4 SLC9A5 SLC9B1 SLCO1A2 SLF2 SLFN12L SLFN14 SLITRK2 SMARCA2 SMC1B SMCHD1 SNCA SNORC SNX10 SNX16 SNX20 SNX31 SOCS4 SOD2 SOWAHD SOX15 SOX17 SP140 SPANXC SPATA1 SPATA22 SPATA31D1 SPATA31E1 SPATS2 SPDYC SPEN SPESP1 SPI1 SPIC SPINK2 SPMIP4 SPMIP9 SPN SPTBN4 SPTSSA SPX SPZ1 SRD5A3 SRGAP1 SSUH2 SSX2 ST6GALNAC1 ST7L ST8SIA5 STAC3 STAP1 STARD8 STAT4 STK31 STK39 STON2 STOX1 STRADB STRIP2 STX11 STXBP5L STXBP6 SUGCT SUSD3 SUSD6 SV2B SYCE1 SYCP2 SYCP2L SYNGR3 SYT14 SYT16 SYT2 SYTL4 SZT2 TAC3 TAF5 TAGAP TAGLN3 TARP TAS2R4 TAS2R5 TAT TBC1D10C TBC1D14 TBL1X TBPL2 TBX1 TBX21 TBXT TCAP TCERG1L TCF15 TCHP TCL1A TCL1B TDRD10 TDRD12 TDRD5 TDRD7 TDRKH TEDDM1 TENM1 TENT5B TENT5C TENT5D TERB1 TERB2 TESPA1 TEX13A TEX14 TEX2 TFCP2L1 TFDP3 TFEC TGIF2LX TGIF2LY THAP8 THEMIS THNSL1 TIAM1 TIFAB TIGIT TIPE2 TKTL1 TLR10 TLR6 TLR8 TLR9 TLX3 TMC8 TMCC2 TMEM123 TMEM144 TMEM145 TMEM14A TMEM156 TMEM169 TMEM266 TMEM51 TMEM60 TMOD1 TMOD4 TNF TNFAIP2 TNFRSF13B TNFRSF14 TNFRSF17 TNFRSF25 TNFRSF6B TNFSF13B TNFSF14 TNK2 TNNI3K TOX2 TP53INP1 TPH1 TPTE TPTE2 TRAF3IP3 TRAK2 TRAM2 TRANK1 TRAPPC3L TRAT1 TRIM17 TRIM36 TRIM58 TRIM6 TRPC5 TRPM6 TSBP1 TSEN34 TSGA10 TSKS TSPY1 TSPY2 TSPYL6 TTBK2 TTC24 TUBA3D TUBB8 TUBGCP2 TUBGCP5 TUFT1 TULP4 TXK TXNDC15 UBASH3A UBD UBE2U UBE3B UBR1 UBXN8 UCP2 UHRF2 ULK1 UMODL1 UNC45B UNC79 URB1 USP12 USP17L2 USP6 UTS2B VAV1 VCY VMA21 VN1R5 VNN1 VNN2 VPREB3 VPS13A VSTM2B VSX2 VWA5B2 WAS WDFY4 WDR47 WDR62 WDR87 WNK4 WNT2B XAGE1B XCL2 XCR1 XKR9 XPNPEP3 YPEL2 YPEL4 ZAN ZAP70 ZBP1 ZBTB18 ZBTB21 ZBTB39 ZBTB43 ZBTB8B ZC3H12D ZC3H6 ZCWPW1 ZCWPW2 ZFAND6 ZFP14 ZFP2 ZFP28 ZFP30 ZFP69B ZFTA ZHX1 ZMAT1 ZMIZ1 ZNF10 ZNF134 ZNF14 ZNF177 ZNF2 ZNF211 ZNF214 ZNF217 ZNF225 ZNF227 ZNF233 ZNF235 ZNF266 ZNF28 ZNF285 ZNF304 ZNF331 ZNF341 ZNF345 ZNF347 ZNF385A ZNF404 ZNF417 ZNF428 ZNF432 ZNF451 ZNF470 ZNF471 ZNF479 ZNF485 ZNF490 ZNF518B ZNF526 ZNF528 ZNF529 ZNF530 ZNF540 ZNF546 ZNF547 ZNF548 ZNF549 ZNF550 ZNF551 ZNF557 ZNF560 ZNF565 ZNF566 ZNF569 ZNF570 ZNF571 ZNF575 ZNF577 ZNF582 ZNF597 ZNF607 ZNF610 ZNF638 ZNF654 ZNF658 ZNF665 ZNF705A ZNF709 ZNF71 ZNF749 ZNF766 ZNF80 ZNF83 ZNF831 ZNF875 ZNF99 ZNRF2 ZRANB3 ZSCAN5B
